Paper: PMC3179967
Source: Rummagene, which extracts columns of genes from supplementary tables. Genes are given as human symbols even where the study used another organism, and not in the table's order.

Column: 1471-2164-12-449.nxml--Gene_Name
Caption: the DASL-based microarray data was performed on a subset of genes. We compared the log**2**  Primer sequences for RTPCR validationAIF1CACNB1CASP10CTTNEDEM3HAP1IL12RB1LAMA2MTNR1BNEUROG2NFKB2NRXN1OPN4OR2B6PROK1SRCTBX1TGFATLR1RPL13AACTBTBP
Genes (22): ACTB, AIF1, CACNB1, CASP10, CTTN, EDEM3, HAP1, IL12RB1, LAMA2, MTNR1B, NEUROG2, NFKB2, NRXN1, OPN4, OR2B6, PROK1, RPL13A, SRC, TBP, TBX1, TGFA, TLR1
